Gene lists read by software from the paper's tables and supplementary files (Rummagene). Names were converted to human gene symbols, whatever the organism studied; row order is not kept.

Genes (233): ABCA1, ABCG1, ACP5, ACSL1, ADA2, ADAMTS4, ADAMTS9, ADAP2, AIF1, ALDOA, ALOX5, ALOX5AP, ANGPTL4, APOC1, APOE, AQP9, AREG, ARHGAP4, ARHGDIB, ATF4, BCL2A1, BHLHE40, BIRC3, C1QA, C1QB, C2, C5AR1, CAPG, CCL18, CCL19, CCL2, CCL21, CCL4, CCL5, CCR1, CD14, CD151, CD19, CD209, CD22, CD27, CD36, CD37, CD48, CD52, CD53, CD79A, CD83, CDC14B, CEMIP, CFL1, CHGA, CHI3L1, CMTM7, COL1A1, COL6A2, CORO1A, COTL1, COXFA4L3, CPVL, CSF1R, CSF3, CSRNP1, CSTB, CTSB, CTSC, CTSD, CTSH, CTSL, CTSZ, CXCL10, CXCL16, CXCL8, CXCR4, CYBA, CYTH4, CYTIP, DCN, DDIT4, DDX5, DOCK2, DPP7, DUSP5, EIF5A, EMILIN2, F13A1, F2R, FABP5, FASN, FBP1, FCER1G, FCGR2A, FDCSP, FERMT3, FKBP11, FPR3, G0S2, GAGE6, GPR183, GRINA, GZMK, HAVCR2, HBEGF, HCLS1, HLA-DMA, HLA-DMB, HLA-DPB1, HLA-DQA1, HLA-DQB1, HLA-DRA, HLA-DRB1, HLA-DRB3, HLA-E, HMOX1, HNRNPH1, IER3, IFI30, IL1B, IL1RN, IL4I1, IL6, IRF2BP2, ITGAM, ITGAX, ITGB2, JCHAIN, JPT1, LAPTM5, LCP1, LGALS3, LILRB2, LILRB3, LIPA, LMNA, LOXL2, LSP1, LTF, LYN, LYZ, MARCO, MIDN, MMP1, MMP11, MMP12, MMP19, MMP7, MMP9, MPEG1, MS4A1, MS4A6A, MS4A7, MYC, MYL9, NAMPT, NCKAP1L, NFIL3, NPY, OLR1, OSM, PIM2, PLA2G7, PLAU, PLD3, PLEK, PLIN2, PLVAP, PNKD, PRDM1, PRPH, PSAP, PSMB8, RAC2, RASD1, REL, RGCC, RGS1, RGS16, RPL18A, RPL30, RPL8, RPLP0, SAA1, SAMSN1, SAT1, SCD, SELENOP, SERPINE1, SERPINE2, SFRP2, SGK1, SH3BGRL3, SH3BP1, SLAMF8, SLC15A3, SLC17A9, SLC25A3, SLC2A3, SLC2A5, SLCO2A1, SLCO2B1, SNX10, SOD2, SPP1, STAB1, STK10, STMN2, TBXAS1, TECR, TFRC, TGFBI, THBD, THBS1, THEMIS2, TNC, TNFAIP3, TNFRSF21, TPI1, TPM4, TPT1, TREM1, TREM2, TRIB1, TSPO, TYROBP, UBC, UBE2L6, UCP2, VAMP8, VCAM1, WAS, XBP1, ZBTB7A, ZFP36L2
Column: pone.0033787.s002.xls-Sheet1-Symbol
Caption: down-regulated. In type VI aortic plaques, 256 genes were up-regulated and 49 genes down-regulated (**Table S2**)  Significantly up-regulated genes in human advanced atherosclerotic aorta. (XLS)  Click here for additional data file

Genes (61): ABCA8, ACTG2, ADGRL3, ADRA2C, APOD, ASB2, C3, C7, CALD1, CASQ2, CCN5, CKB, CNN1, CSRP2, CXCL14, CYP4B1, DAAM2, DES, FBLN1, FBLN5, FHL5, FOSB, FXYD1, GARNL3, GPRC5A, HOXA5, HOXA7, HOXC6, HP, ITIH4, ITLN1, JUN, KCNA5, KCNAB1, LDOC1, LMOD1, MAOA, MEIS2, MTURN, MUSTN1, MYOC, MYOM1, NPR1, NR4A2, NTRK3, PDGFRL, PHGDH, PLA2G2A, PODN, RASL12, RBPMS2, ROR1, SAA1, SCRG1, SFRP1, SMTN, SORBS1, SORBS2, SPARCL1, SPEG, SPON1
Column: pone.0033787.s007.xls-Sheet1-Symbol
Caption: 256 genes were up-regulated and 49 genes down-regulated (Table S2, S3, S4, S5, S6, **S7**)  Significantly down-regulated genes in human advanced atherosclerotic carotid artery. (XLS)  Click here for additional data file

Genes (211): ABCA1, ABCG1, ACP5, ADA2, ADAP2, ADORA3, AIF1, ALDOA, ALOX5, APOC1, APOE, ARHGDIB, ASAH1, BCL2A1, C1QA, C1QB, C1QC, C2, C3AR1, C5AR1, CA12, CAPG, CCL13, CCL18, CCL2, CCL4, CCL5, CCR1, CCRL2, CD14, CD209, CD36, CD4, CD52, CD53, CD68, CD83, CD84, CEMIP, CFH, CFL1, CHI3L1, CHIT1, CMTM7, COL6A2, COTL1, COXFA4L3, CP, CPVL, CRTAC1, CSF1R, CSTB, CTSB, CTSC, CTSD, CTSH, CTSL, CTSS, CTSZ, CXCL16, CXCL8, CXCR4, CYBA, CYTH4, DAB2, DHRS9, DOCK2, DPP7, EMILIN2, ENG, F2R, FABP5, FBP1, FCER1G, FCGBP, FCGR2A, FCGR2B, FERMT3, FGR, FOLR2, FPR3, FUCA1, GGA1, GPNMB, GPR137B, GRN, HAVCR2, HCLS1, HLA-DMA, HLA-DMB, HLA-DPA1, HLA-DPB1, HLA-DQA1, HLA-DQB1, HLA-DRA, HLA-DRB1, HLA-DRB3, HLA-DRB4, HLA-DRB5, HLA-E, HMOX1, HS3ST2, HSPA8, IFI30, IGSF6, IL1RN, IL4I1, ITGAM, ITGAX, ITGB2, JCHAIN, JPT1, KLHL6, KRT18, KYNU, LAPTM5, LCP1, LGALS3, LGMN, LHFPL2, LILRB2, LILRB3, LIMK1, LIPA, LMNA, LOXL2, LY86, LY96, LYN, LYZ, MAFB, MAPK13, MARCO, MMP1, MMP11, MMP12, MMP19, MMP7, MMP9, MPEG1, MS4A6A, MS4A7, MYL9, NCF4, NCKAP1L, NPL, OLR1, OTOA, PLA2G7, PLAU, PLD3, PLEK, PLIN2, PLTP, PNKD, POSTN, PSAP, RGS1, RPL18A, RPL30, RPLP0, SAT1, SCARB1, SCD, SDS, SELENOP, SERPINE1, SGK1, SH3BGRL3, SH3BP1, SLAMF8, SLC15A3, SLC16A3, SLC17A9, SLC1A3, SLC25A3, SLC2A5, SLC37A2, SLC67A1, SLCO2A1, SLCO2B1, SNX10, SPP1, STAB1, SYK, TBXAS1, TECR, TFRC, TGFBI, THBS1, THEMIS2, TIMP2, TMEM200A, TMIGD3, TNC, TNFRSF11B, TNFRSF21, TPI1, TPM4, TPP1, TPT1, TREM1, TREM2, TSPO, TYROBP, UBC, UCP2, VAMP8, VCAM1, VSIG4, ZMYND15
Column: pone.0033787.s006.xls-Sheet1-Symbol
Caption: plaques, 256 genes were up-regulated and 49 genes down-regulated (Table S2, S3, S4, S5, **S6**)  Significantly up-regulated genes in human advanced atherosclerotic carotid artery. (XLS)  Click here for additional data file

Genes (96): ADH1A, ADH1B, ADH1C, ADRA2C, APOD, AR, ASB2, ATOH8, ATP1A2, BTC, CALD1, CAMK2G, CASQ2, CNN1, COL4A5, CSRP2, CYP4B1, DAAM2, DES, EFHD1, FBLN5, FMO2, FXYD1, GARNL3, GMDS, GPX3, GRIA2, HBD, HEY2, HP, HSPB1, HSPB2, HSPB7, IGFBP6, ITGA8, ITIH4, ITLN1, KANK1, KCNA5, KCNAB1, KCNK17, KCNMB1, LDB3, LDOC1, LGR6, LMOD1, LTBP4, MAOA, MAOB, MEGF6, MEIS1, MRAP2, MTURN, MUSTN1, MYH10, MYL9, MYOC, MYOM1, NAV2, NEXN, NIBAN1, NPR1, NPTX2, NTRK3, PCDH7, PHGDH, PLN, PPP1R14A, PPP1R3C, PPP2R2B, PRUNE2, RAMP1, RASL12, RBP1, RBPMS2, RCAN2, RGS5, SAA1, SCRG1, SFRP1, SH3BGR, SLC22A3, SLC6A3, SLPI, SMTN, SORBS1, SORBS2, SOST, SPARCL1, SPEG, SVIL, SYNM, SYNPO2, TCEAL2, TPM2, ZBTB16
Column: pone.0033787.s005.xls-Sheet1-Symbol
Caption: aortic plaques, 256 genes were up-regulated and 49 genes down-regulated (Table S2, S3, S4, **S5**)  Significantly down-regulated genes in human advanced atherosclerotic femoral artery. (XLS)  Click here for additional data file

Genes (215): ABCA1, ABCG1, ACP5, ADA2, ADAM15, ADAMTS4, ADAMTS9, ADAP2, AIF1, ALDOA, ALOX5, ANGPTL4, APLNR, APOC1, APOE, ARHGDIB, ATF4, BCL2A1, BHLHE40, C1QA, C1QB, C1QTNF3, C2, C5AR1, CA12, CAPG, CCL13, CCL18, CCL2, CCL3L1, CCL4, CCL8, CCR1, CCRL2, CD14, CD209, CD36, CD52, CD53, CD83, CDC14B, CEMIP, CFH, CFL1, CHAD, CHIT1, CLEC5A, CMTM3, CMTM7, COL11A1, COL1A1, COL5A3, COL6A2, COL6A3, COTL1, COXFA4L3, CPVL, CSF1R, CSTB, CTSB, CTSC, CTSD, CTSH, CTSK, CTSL, CTSZ, CXCL16, CXCL8, CXCR4, CYBA, CYTIP, DAB2, DCN, DPP7, DUSP5, EGR2, EMILIN2, F2R, FABP5, FBP1, FCER1G, FERMT3, FGR, FNDC1, FPR3, FUCA1, GPR183, GRN, HAVCR2, HBEGF, HLA-DMA, HLA-DMB, HLA-DPB1, HLA-DQA1, HLA-DQB1, HLA-DRA, HLA-DRB1, HLA-DRB3, HLA-E, HMOX1, HNRNPH1, HS3ST2, IER3, IFI27, IFI30, IL1B, IL1RN, IL4I1, IL6, ITGAX, ITGB2, JCHAIN, JPT1, KRT18, KYNU, LAPTM5, LCP1, LGALS3, LGMN, LHFPL2, LILRB2, LILRB3, LIMK1, LIPA, LMNA, LOXL2, LY86, LY96, LYZ, MAPK13, MARCO, MMP1, MMP11, MMP12, MMP19, MMP7, MMP9, MPEG1, MS4A6A, MS4A7, MT-ND1, MYC, NCKAP1L, NPL, OLR1, OSM, OSTC, OTOA, PLA2G7, PLAU, PLD3, PLEK, PLIN2, PLTP, PLVAP, PNKD, POSTN, PSAP, PTN, RGCC, RGS1, RGS16, RPL18A, RPL30, RPLP0, SAT1, SCARB1, SCD, SCO2, SELENOP, SERPINE1, SFRP2, SGK1, SH3BGRL3, SH3BP1, SLAMF8, SLC15A3, SLC17A9, SLC1A3, SLC25A3, SLC2A3, SLC2A5, SLC37A2, SLCO2A1, SLCO2B1, SNX10, SPON2, SPP1, STAB1, SYK, TBXAS1, TECR, TFRC, TGFBI, THBD, THBS1, THBS4, THEMIS2, THY1, TNC, TNFAIP6, TNFRSF21, TPI1, TPM4, TPPP3, TPT1, TREM1, TREM2, TSPO, TYROBP, UBC, UCP2, UPP1, VAMP8, VCAM1
Column: pone.0033787.s004.xls-Sheet1-Symbol
Caption: VI aortic plaques, 256 genes were up-regulated and 49 genes down-regulated (Table S2, S3, **S4**)  Significantly up-regulated genes in human advanced atherosclerotic femoral artery. (XLS)  Click here for additional data file

Genes (42): ACTC1, ADRA2C, ALAS2, CALD1, CASQ2, CNN1, CSRP2, FBLIM1, FBLN5, GMDS, HBD, HEY2, ITGA8, ITIH4, ITLN1, KCNA5, KCNAB1, KCNK17, LGR6, LMOD1, MEGF6, MRAP2, MUSTN1, NPTX2, PCDH7, PHGDH, PLN, PPP1R3C, RAMP1, RASL12, RBPMS2, RCAN2, RGS5, SCRG1, SH3BGR, SORBS1, SORBS2, SPARCL1, SPEG, SVIL, TCEAL2, TPM2
Column: pone.0033787.s003.xls-Sheet1-Symbol
Caption: type VI aortic plaques, 256 genes were up-regulated and 49 genes down-regulated (Table S2, **S3**)  Significantly down-regulated genes in human advanced atherosclerotic aorta. (XLS)  Click here for additional data file

Paper: PMC3324479
